Source: Rummagene, which extracts columns of genes from supplementary tables. Genes are given as human symbols even where the study used another organism, and not in the table's order.

Genes (10): NLRP4 ADAM10 COL6A3 MMP3 UHRF1 COL1A1 MMP13 DKK3 TSPAN10 SLC2A4
Column: 41598_2024_62508_MOESM1_ESM.docx-0-Gene

Paper: PMC11126700
